Source: Rummagene, which extracts columns of genes from supplementary tables. Genes are given as human symbols even where the study used another organism, and not in the table's order.

Genes (1721): A2M, AAMDC, AARS1, AASDHPPT, ABAT, ABCC1, ABCC8, ABCD3, ABCG1, ABCG8, ABL1, ACACB, ACAP3, ACD, ACER2, ACIN1, ACKR2, ACO1, ACOT4, ACOT7, ACOT9, ACOX1, ACSL3, ACSL6, ACSM3, ACTG1, ACTN4, ACVR1, ACVR1B, ADAM17, ADAM2, ADAM28, ADAMTS6, ADAR, ADCY1, ADCY4, ADCY8, ADCYAP1, ADD1, ADGRB1, ADGRB2, ADGRL2, ADH1A, ADIPOQ, ADNP, ADORA1, ADORA2A, ADRA1A, ADRA1B, ADRA2B, ADSL, AFP, AGAP4, AGER, AGMAT, AGO2, AGO3, AGR2, AGT, AGTR2, AHSG, AJUBA, AK1, AK7, AKAP13, AKAP8, AKR1B1, AKR1C2, AKR1C4, AKT1, AKT2, ALAD, ALDH5A1, ALOX15, AMDHD1, ANAPC11, ANGPT1, ANK2, ANKRD1, ANKRD13D, ANKRD17, ANKRD26, ANO7, ANXA1, ANXA5, ANXA6, AOC1, AP1G1, AP1S1, AP2A1, AP2S1, AP3B1, APBA2, APC, APCS, APOA1, APOB, APOBEC1, APOBEC3G, APOC1, APOC2, APOD, APOE, APOH, APP, AQP5, ARAF, ARF1, ARF6, ARG2, ARHGAP35, ARHGAP8, ARHGDIB, ARHGEF10, ARID3B, ARIH1, ARL13B, ARL2, ARL3, ARL6IP5, ARPIN, ARRB1, ASB8, ASF1A, ASIC1, ASIC2, ASPA, ASPM, ASS1, ATAD5, ATF4, ATF6, ATG14, ATG5, ATG7, ATM, ATP13A2, ATP1A2, ATP1B1, ATP2B4, ATP5MC3, ATP5MG, ATP5PO, ATP6V0D2, ATP6V1A, ATP6V1D, ATP6V1E1, ATP6V1E2, ATP7A, ATP8A1, ATP8A2, AURKA, AURKB, AVPR1B, AXIN1, AXL, AZU1, B3GALT1, B3GLCT, B4GALT1, BACE1, BACH1, BAD, BAG2, BAG4, BAIAP2L1, BAMBI, BARD1, BAX, BBS4, BCAS3, BCL10, BCL2, BCL2L1, BCL6, BCL9, BCR, BEST4, BFSP1, BIN1, BIRC2, BLK, BLOC1S1, BLOC1S4, BLOC1S6, BLVRB, BLZF1, BMERB1, BMP2, BMP4, BMP5, BMP6, BMP7, BMP8B, BMPER, BMPR1A, BMPR2, BPI, BRAF, BRCA2, BRIP1, BRK1, BSCL2, BSPRY, BTLA, BTN2A1, BTN2A2, BTN3A2, BUB1B, BYSL, C12orf57, C14orf39, C1QA, CA5B, CABYR, CACNB2, CACNB3, CACNG4, CACNG8, CADM2, CALCR, CALM2, CALM3, CAMSAP3, CAPN10, CAPN7, CAPRIN1, CAPZB, CARD8, CARM1, CARMIL1, CARMIL2, CASP3, CASP9, CASR, CASS4, CAV1, CAV2, CAV3, CBARP, CBR1, CBR4, CBY1, CCDC85B, CCL19, CCL21, CCL26, CCL3L1, CCL5, CCL8, CCN1, CCN3, CCNA2, CCNE1, CCNI, CCP110, CCR1, CCR5, CCR6, CCR7, CCT2, CD109, CD177, CD180, CD200R1, CD209, CD274, CD300A, CD36, CD40LG, CD5, CD74, CDADC1, CDC34, CDC42, CDC6, CDK5R1, CDK5RAP2, CDKN1B, CDKN1C, CDKN2B, CDKN2C, CDON, CEACAM3, CEBPA, CECR2, CELF2, CELF4, CELSR1, CEMIP, CENPA, CENPF, CENPI, CENPX, CEP131, CEP76, CETP, CFTR, CHAC1, CHCHD1, CHCHD4, CHD1, CHMP2A, CHMP2B, CHMP3, CHMP4A, CHP1, CHP2, CHPF, CHRM3, CHRNA5, CHRNA7, CHRND, CHUK, CIB1, CIDEA, CIDEB, CIITA, CIRBP, CITED2, CKAP4, CLASP2, CLCF1, CLCN3, CLDN4, CLEC4E, CLIC1, CLIC4, CLRN1, CLTC, CLU, CLYBL, CMA1, CMTM1, CMTM5, CNIH3, CNMD, CNN2, CNOT10, CNPY2, CNR1, CNTN2, CNTN6, CNTNAP2, CNTRL, COL12A1, COL18A1, COL19A1, COL1A1, COL2A1, COL3A1, COL4A3, COL7A1, COL8A2, COMP, COPS5, CORO1A, COX5B, CPE, CPLX3, CPN1, CPNE1, CPSF1, CPSF6, CPT1A, CR1, CRABP2, CREB1, CREB3L1, CRH, CRHBP, CRHR1, CRK, CRKL, CRTAP, CRTC1, CSF1R, CSF3, CSGALNACT2, CSHL1, CSK, CSNK1A1, CSNK1A1L, CSNK1D, CSNK2A2, CTLA4, CTNNB1, CTNND2, CTR9, CTSB, CTSG, CTSH, CTSK, CTSL, CTSS, CTSZ, CTTN, CX3CR1, CXCL12, CXCL13, CXCL8, CXCR2, CYBA, CYFIP1, CYGB, CYLD, CYP11A1, CYP19A1, CYP27A1, CYP2C8, CYP2C9, CYP3A4, CYP4F2, CYP4F3, DAB2IP, DACH2, DAND5, DAP, DAPK2, DAPK3, DAXX, DBF4B, DBH, DCK, DCSTAMP, DCTN1, DDAH1, DDB1, DDB2, DDR2, DDT, DDX25, DDX39B, DDX3X, DDX6, DEF8, DEFA1, DEFB103A, DEPP1, DFFB, DGAT1, DGKK, DHX36, DHX58, DHX8, DHX9, DISC1, DLD, DLG1, DLG2, DLG4, DLL4, DMRT1, DNAAF11, DNAAF5, DNAH5, DNAI2, DNAJC10, DNAJC2, DNM2, DNM3, DNMT3A, DNMT3B, DOCK5, DPEP1, DPM3, DPP4, DPP6, DPYSL3, DRD2, DRD3, DRD4, DSCAM, DSG3, DST, DSTN, DTX3L, DTX4, DUOX2, DUSP1, DUSP14, DUSP3, DUSP9, DVL1, DYDC1, DYNLL1, DYRK1B, E4F1, EBP, ECI2, ECSIT, ECT2, EDN1, EDN2, EDNRB, EFEMP1, EFHC1, EFNB1, EFNB2, EFNB3, EFTUD2, EGF, EGFR, EGR1, EGR2, EGR3, EIF2AK2, EIF2AK4, EIF2B5, EIF3E, EIF4A3, EIF4G1, ELAVL1, ELK1, ELOF1, ELOVL4, ELOVL6, ELP2, ELP5, EME1, ENOPH1, EP300, EPB41L3, EPB41L5, EPHA2, EPHA4, EPHX2, EPO, ERBB2, ERCC1, EREG, ERN2, ERP29, ESD, ESM1, ESPN, ESRRA, ETS1, ETS2, EVI5L, EXO1, EXOSC3, EZH2, F10, F11R, F2R, F2RL1, FABP4, FADD, FAF1, FAM107A, FASLG, FASN, FAT2, FAT4, FAXDC2, FBLN5, FBP1, FBXO15, FBXO5, FBXO7, FCER1G, FCGR2B, FEN1, FERMT2, FES, FFAR3, FGA, FGD4, FGF10, FGF14, FGF19, FGF2, FGF23, FGF4, FGF6, FGF7, FGF9, FGFR2, FGFRL1, FHL1, FHL2, FHOD1, FIBIN, FKTN, FLT3, FMN2, FMOD, FMR1, FNDC3A, FNTA, FOLR3, FOXC1, FOXG1, FOXJ1, FOXO1, FOXO4, FOXP3, FREM1, FRMPD1, FSTL4, FUOM, FXN, FXYD1, FYN, FZD5, FZD9, G6PD, GABARAPL2, GABRA2, GABRA4, GABRA6, GABRB1, GAD2, GALM, GALNT6, GALNTL6, GART, GAS6, GATA2, GATA3, GATA5, GBA1, GBE1, GCDH, GCLC, GDF3, GDI1, GDNF, GGTLC1, GHR, GHRHR, GHRL, GHSR, GIGYF2, GIPC1, GIT1, GJD3, GK2, GLIPR1, GLP1R, GLS2, GLYATL2, GMFB, GNA13, GNAI2, GNAS, GNAT2, GNB1, GNG7, GNL3, GNRH1, GOLGA2, GPAT4, GPC1, GPER1, GPHA2, GPIHBP1, GPLD1, GPR35, GPR4, GPRC6A, GPSM3, GPX1, GREM1, GRIK5, GRIN2A, GRIP1, GRM1, GRM5, GRM6, GSK3A, GSK3B, GSN, GSTA2, GSTM2, GSTO1, GTF2E1, GTPBP4, GUCY2D, GXYLT2, H1-6, H3-3A, H3C15, H4C13, H4C14, H4C2, H4C9, HABP4, HACD3, HAS1, HBA2, HBG1, HBM, HBQ1, HDAC1, HDAC2, HDAC4, HDAC9, HDGFL3, HELLS, HEMK2, HEPHL1, HERC5, HES1, HES5, HES6, HFM1, HGF, HGS, HIF1A, HIP1R, HIPK1, HIPK2, HIPK4, HK1, HK2, HLA-DOB, HLA-DPA1, HLA-G, HLX, HMGA1, HMGB1, HMGB2, HMGB4, HMGCR, HMOX1, HMX2, HNRNPA1, HNRNPDL, HNRNPH1, HOOK2, HOOK3, HORMAD1, HOXA10, HOXA11, HOXA2, HOXB7, HOXC10, HOXC11, HOXD9, HPN, HPSE, HPX, HRAS, HRG, HSD3B2, HSF1, HSP90AA1, HSPA1A, HSPA9, HSPBP1, HSPD1, HTR2A, HTR6, HTRA2, HTRA3, HTT, HUS1, HVCN1, HYAL1, ID2, IDI1, IDO1, IFI16, IFITM2, IFNA2, IFNA5, IFNA7, IFNB1, IFNG, IFNW1, IFT140, IFT22, IFT54, IFT56, IGDCC3, IGF1, IGF2, IGF2BP1, IGF2R, IHH, IHO1, IKBKB, IKBKE, IL10, IL12A, IL12B, IL13, IL15, IL18, IL1B, IL1R1, IL1RAP, IL21, IL23A, IL23R, IL2RA, IL36B, IL37, IL4R, IL6, IL6R, IL7R, ILK, INHBB, INO80E, INPP5F, INPP5J, INS, INSIG2, INSM1, INSR, INTU, IP6K1, IPPK, IQCF1, IRAK1, IRAK3, IRF1, IRF7, ITGA3, ITGA4, ITGAL, ITGAM, ITGB1BP1, ITGB2, ITGB8, ITIH3, ITK, ITLN1, ITM2B, ITPR1, ITPR2, IWS1, JAG1, JAK2, JAK3, JARID2, JCHAIN, JMJD6, JTB, JUNB, KALRN, KANK4, KAT5, KATNA1, KCNE1, KCNG2, KCNH5, KCNIP2, KCNJ10, KCNJ11, KCNJ2, KCNJ3, KCNK2, KCNMB3, KCNMB4, KCNN2, KCNQ1, KCTD6, KDM5A, KEL, KIAA1586, KIF13B, KIF2A, KIF3A, KIF3B, KIFC1, KIRREL1, KIT, KLF7, KLHL12, KLHL22, KLHL24, KLK8, KLRK1, KPNA5, KPNB1, KRT10, KRT6A, KRTAP11-1, LACRT, LAG3, LAMA3, LAMP1, LAMTOR2, LAT2, LBP, LBX1, LCMT1, LDLR, LDLRAP1, LEF1, LEMD2, LEP, LEPR, LETM1, LGALS12, LGALS3, LGALS9, LHX1, LHX2, LHX8, LIG4, LILRA2, LILRB1, LILRB4, LIMS1, LIN28A, LIPC, LLGL1, LMAN1, LMNA, LMO4, LMX1A, LOX, LPAR1, LPGAT1, LPIN1, LRIG2, LRP1, LRP4, LRP5, LRP6, LRP8, LRRC32, LRRC52, LRRC8D, LYN, LYPLA2, LYZ, MACROH2A2, MAD2L2, MADD, MAEA, MAG, MAGEA1, MAGEA2, MAGI3, MAGOH, MAP1B, MAP1LC3B2, MAP2K7, MAP3K14, MAP3K2, MAP3K3, MAP3K7, MAPK10, MAPK14, MAPK15, MAPK8IP2, MAPKAPK2, MAPKBP1, MAPRE1, MAPRE2, MBD3L2, MBL2, MBOAT7, MC4R, MCM5, MCM8, MCOLN1, MDFIC, MDM2, MECP2, MEF2C, MERTK, METTL3, MFAP2, MGARP, MICU2, MID2, MIF, MLYCD, MME, MMP16, MMP3, MMP9, MORF4L1, MOV10, MPC1, MPV17, MPZ, MRE11, MRPL47, MRPS16, MRPS18C, MRPS2, MSH3, MSH4, MSRB2, MT-ND2, MT1F, MT1HL1, MTFR2, MTHFD1, MTHFD2, MTHFS, MTMR2, MTOR, MTRF1L, MUL1, MVB12B, MYBBP1A, MYBPC3, MYC, MYF5, MYH10, MYL2, MYL9, MYO1E, MYOCD, MZB1, NAA40, NAA50, NAA60, NADK, NAGPA, NANP, NAP1L2, NATD1, NBN, NCAPG2, NCBP1, NCBP2, NCF4, NCK1, NCKAP1L, NCOA2, NCOA4, NCOR1, NDC80, NDE1, NDEL1, NDRG2, NDUFA12, NDUFA2, NDUFB1, NDUFV1, NEBL, NEDD4L, NETO1, NEURL1, NF1, NFATC4, NFE2L1, NFE2L2, NFKBIA, NFYA, NIBAN1, NID2, NIN, NIPBL, NIPSNAP2, NKX3-1, NLGN2, NLGN4Y, NLRP12, NLRP2B, NLRP3, NLRP7, NMD3, NME3, NME8, NMI, NMNAT2, NNT, NOCT, NOD1, NOG, NOP53, NOS1, NOS3, NOTCH1, NPAS2, NPHP3, NPHS1, NPHS2, NPPC, NPTN, NPY, NR1H2, NR4A2, NR4A3, NR5A1, NR5A2, NRCAM, NRG1, NRG3, NRP1, NSF, NSFL1C, NSUN5, NTRK2, NUDT15, NUMB, NUP155, NUP188, NUP62, NUS1, OBSL1, OCSTAMP, OGA, OGG1, OGT, OLFM1, OLFM2, OLFM4, OPN5, OR2B11, OR2T11, OR4D2, OR51E2, OR52K2, OR5T1, ORM1, OSBPL5, OTOGL, OTUB1, OTX1, OVOL2, OXT, P2RX4, P2RX5, P2RX7, P2RY2, P2RY6, P3H1, PABPC1, PAFAH1B1, PAK1, PAK3, PALM2AKAP2, PAPOLB, PAQR5, PARD6B, PARK7, PARL, PARP1, PASK, PAX2, PAX8, PAXIP1, PBK, PCDHB6, PCNA, PDCD10, PDCD11, PDE1B, PDE8A, PDE9A, PDGFA, PDGFB, PDGFRA, PDLIM5, PDPK1, PDPN, PDX1, PEA15, PELI1, PENK, PER2, PEX26, PF4, PFN2, PGAP3, PGF, PGLYRP1, PGLYRP4, PHB2, PHKB, PHKG2, PHLDB2, PIAS1, PICK1, PIGW, PIH1D2, PIK3CD, PIK3CG, PIK3R1, PIM2, PINK1, PIP4K2B, PIP5K1C, PITX3, PIWIL2, PKD1, PKIB, PKP2, PLA2G1B, PLA2G2F, PLA2G5, PLAA, PLAC8, PLAT, PLAUR, PLB1, PLCB1, PLCB2, PLCD3, PLCG1, PLCL2, PLD4, PLEC, PLIN2, PLIN5, PLK2, PLK3, PLK5, PLP1, PLPP1, PLPP7, PLXNA3, PMAIP1, PMEPA1, PML, PNPLA2, PNPLA8, PNPT1, POLB, POLD2, POLG2, POLR2B, POLR2D, POLR2F, POLR2G, POLR2L, POM121L12, POT1, POU1F1, POU3F2, POU5F1, PP2D1, PPARG, PPARGC1A, PPAT, PPIAL4E, PPM1F, PPP1CA, PPP1R11, PPP1R16B, PPP1R3C, PPP1R3D, PPP2CA, PPP2R1A, PPP2R3C, PPP2R5B, PPP6C, PPT1, PRDM14, PRDX5, PRDX6, PRG3, PRICKLE1, PRIMA1, PRKAA1, PRKAB2, PRKAR1A, PRKAR1B, PRKCA, PRKCE, PRKCG, PRKCH, PRKCQ, PRKCZ, PRKD2, PRKDC, PRKG1, PRKN, PRMT5, PROM1, PROP1, PRRT2, PRSS12, PSEN1, PSMB3, PSMB7, PSMB9, PSMC2, PSMC3, PSMC4, PSMC5, PSMD10, PSMD7, PSME3, PSME3IP1, PTAFR, PTBP2, PTCH1, PTGDR2, PTK2B, PTK7, PTPN11, PTPN3, PTPN6, PTPRC, PTPRS, RAB11A, RAB11FIP5, RAB27B, RAB34, RAB35, RAB38, RAB3IP, RAB4A, RAB6B, RAC1, RACK1, RAD1, RALA, RALB, RANBP1, RAPGEF4, RARB, RARRES2, RASA1, RASIP1, RB1, RBL2, RBM14, RBM5, RBPMS2, RC3H1, RCVRN, RDH10, RDH11, RDH12, RDX, REC8, RET, RETN, RFC2, RFFL, RFLNB, RFTN1, RGCC, RGMA, RHEX, RHO, RHOA, RHOBTB2, RHOQ, RIC1, RIGI, RILP, RIMS1, RIPK1, RIPK2, RIT2, RNASE4, RNF157, RNF207, ROBO1, ROBO2, ROR1, ROR2, RPA1, RPA2, RPE65, RPH3AL, RPL10L, RPL13A, RPL18, RPL23A, RPL37, RPL39L, RPL5, RPL7, RPL8, RPS14, RPS19, RPS3, RPS6KB1, RS1, RSAD2, RSF1, RSPO4, RTF1, RTP2, RUFY3, RUNX1, RUVBL2, RXRA, RYR2, S100A1, S100B, SACK1D, SALL1, SART1, SASH3, SAV1, SBNO2, SCAP, SCARB1, SCD5, SCN11A, SCN3B, SCRIB, SDC1, SDCCAG8, SEC16B, SEC23IP, SEC24A, SEC61B, SECISBP2, SELENOK, SELENON, SELENOT, SEMA3A, SEMA3F, SEMA4D, SEMA4G, SEMA5A, SEMA5B, SEMA6C, SERP1, SERPINA12, SERPINE1, SERPINE2, SERPINH1, SESN1, SETMAR, SEZ6, SFN, SFPQ, SFRP1, SFXN4, SGK3, SGTA, SH2B2, SH3BP1, SHANK3, SHC1, SHH, SIRPG, SIRT1, SIRT5, SIX2, SLAMF7, SLC11A2, SLC12A2, SLC16A9, SLC17A3, SLC17A6, SLC25A21, SLC25A25, SLC25A38, SLC25A6, SLC26A1, SLC26A3, SLC26A5, SLC26A9, SLC27A2, SLC2A1, SLC30A3, SLC35D1, SLC36A1, SLC38A8, SLC39A3, SLC39A5, SLC46A1, SLC51B, SLC6A1, SLC7A11, SLC7A2, SLC7A7, SLC8B1, SLC9A6, SLC9B2, SLIT3, SLITRK1, SLITRK3, SLITRK6, SLMAP, SLU7, SLX1B, SMAD4, SMAD7, SMARCA4, SMARCB1, SMARCC2, SMC3, SMCHD1, SMN2, SMO, SMOC2, SMYD1, SNAPC2, SNCG, SNRPC, SNX17, SNX4, SNX8, SOCS5, SOD1, SORD, SOX17, SOX21, SOX5, SOX9, SPAG5, SPDEF, SPHK1, SPI1, SPICE1, SPINK1, SPINT2, SPINT3, SPON2, SPPL3, SPRR3, SPTB, SPTBN1, SPTBN4, SRC, SRD5A1, SREBF2, SRGN, SRP54, SRSF10, SSTR5, SSU72, ST3GAL1, STAG2, STAM2, STAMBP, STAP1, STAT3, STAT5B, STAT6, STEAP3, STK25, STK38, STK39, STMN1, STMND1, STOX1, STRA6, STRAP, STUB1, STX12, STX1B, STX7, STXBP1, STXBP2, SULF1, SULT2B1, SWAP70, SWI5, SYK, SYNGAP1, SYNJ2BP, SYNPO2, SYT11, SYT4, SYT7, SYT8, SYVN1, SZT2, TACR2, TADA3, TAF7, TAF8, TAPT1, TBC1D20, TBC1D30, TBC1D3B, TBC1D5, TBK1, TBL1XR1, TBX2, TBXT, TCAF1, TCF15, TDRKH, TENT2, TERF1, TEX14, TF, TFDP2, TGFB1, TGFBR2, TH, THBD, THBS1, THRAP3, THY1, TIMM22, TJP2, TKFC, TLL2, TLN1, TLR3, TLR6, TLR7, TMC1, TMEM37, TMEM64, TMF1, TMIGD2, TMOD3, TMOD4, TMTC2, TMTC3, TNF, TNFAIP8, TNFRSF11B, TNFRSF1B, TNFRSF21, TNFSF13, TNFSF13B, TNFSF4, TNNT1, TNRC6A, TNRC6C, TOMM7, TOR1A, TP53, TP63, TP73, TPM1, TRAF2, TRAF6, TRAK2, TRAM2, TRDN, TREM2, TRIB2, TRIM21, TRIM25, TRIM38, TRIM40, TRIM6, TRIM71, TRIOBP, TRIP11, TRMT61A, TRPC3, TRPM2, TRPM4, TRPV4, TRPV6, TSLIG3A, TSLP, TSPAN8, TTC9, TTF1, TUBGCP2, TUBGCP3, TUSC2, TUT4, TWIST1, TYROBP, TYW2, UBAC1, UBAC2, UBE2C, UBE2G2, UBE2L6, UBE2Q1, UBQLN2, UBR2, UNC13B, UNC13D, UNC45B, UNC5D, UPK3A, UQCRQ, UROS, USF3, VAMP2, VAMP4, VAV2, VAV3, VCAM1, VEGFC, VIL1, VIP, VPS18, VPS35, VPS37B, VPS37D, VSIG4, VSNL1, WASHC2C, WBP2, WDR3, WDR35, WDR36, WFDC13, WFDC6, WFIKKN2, WNK3, WNT3A, WNT4, WNT5A, WRN, XCL1, XKR9, XRCC3, XYLT2, YOD1, YWHAE, YWHAG, YWHAQ, ZBTB1, ZBTB20, ZC3H12A, ZC3H8, ZCCHC3, ZEB2, ZFP36L1, ZFPM2, ZMYND10, ZMYND11, ZNF385A, ZNF423, ZNF516, ZNF675, ZPR1
Column: bt-30-1-98-supple2.xlsx-GO_BP-Unnamed_51

Genes (1667): AANAT, ABAT, ABCA1, ABHD12, ABHD6, ABL1, ABLIM3, ACADVL, ACAP2, ACAT1, ACD, ACE, ACHE, ACOX1, ACP4, ACSL4, ACSM6, ACTG1, ACTN3, ADAM10, ADAM21, ADAMTS3, ADAMTS5, ADAP1, ADARB1, ADCY2, ADCY5, ADCY6, ADCY7, ADCY8, ADCYAP1, ADCYAP1R1, ADD1, ADD3, ADGRB2, ADGRF5, ADGRG1, ADGRL3, ADH1B, ADIPOQ, ADM, ADORA1, ADORA2A, ADRA1A, ADRA2A, ADRB2, ADSS1, AFF4, AGER, AGO2, AGO4, AGRP, AGT, AGTR1, AGXT, AHCTF1, AHR, AHSG, AIF1, AIFM1, AIM2, AK2, AK5, AKAP6, AKAP8, AKR1B1, AKR1D1, AKT1, ALDH1A3, ALDH1L1, ALKBH5, ALMS1, ALOX12, ALOX15, ALPL, ALS2, AMER1, ANAPC1, ANAPC11, ANAPC2, ANKRD1, ANP32B, ANXA5, AP1G1, AP2M1, AP2S1, AP3B1, APC, APLNR, APOA2, APOA5, APOB, APOBEC3G, APOE, APP, AQP1, ARFGEF2, ARG1, ARHGEF18, ARHGEF19, ARHGEF9, ARID3A, ARIH2, ARL3, ARPC1A, ASAP1, ASB9, ASF1B, ASH2L, ASNS, ASPA, ASPDH, ASPN, ASXL1, ATAD5, ATE1, ATF4, ATF5, ATF6, ATF7IP, ATG3, ATM, ATP11C, ATP1A2, ATP1A3, ATP1B1, ATP2A1, ATP2A2, ATP2B1, ATP2B4, ATP5F1A, ATP5MC2, ATP5ME, ATP5PF, ATP6AP1, ATP6V0A2, ATP6V0A4, ATP6V0B, ATP6V0D1, ATP6V1C2, ATP7A, ATP7B, ATP8A2, AVPR1A, AVPR2, AWAT2, AZU1, B3GNT2, B3GNT3, B4GALT2, BABAM1, BAG3, BAG6, BAIAP2, BAK1, BAZ2B, BBS2, BBS4, BCAT1, BCL10, BCL11A, BCL2, BCL3, BCL6, BCL9L, BCO1, BGLAP, BHMT, BIN3, BIRC2, BLM, BMAL1, BMP10, BMP2, BMP6, BMP7, BMPR1A, BMPR1B, BMPR2, BNIP3, BRAF, BRCA1, BRCA2, BSN, BTG1, BTN3A1, C1GALT1C1L, C5AR1, C5AR2, CACNA2D1, CACNG7, CACTIN, CACYBP, CADM1, CALCA, CALM3, CALY, CAMK2A, CAMK2B, CAMK2D, CAMK2N1, CAPN8, CAPRIN1, CAPZA3, CARD16, CARD8, CASP5, CASR, CATSPER2, CAV1, CAV3, CBARP, CBR4, CBX1, CC2D2A, CCDC22, CCDC40, CCL1, CCL15, CCL2, CCL21, CCL22, CCL26, CCL4, CCL5, CCM2, CCM2L, CCN2, CCNA2, CCNB1, CCNE2, CCR2, CCR3, CCR6, CCR7, CCT5, CD160, CD209, CD28, CD300A, CD36, CD4, CD46, CD84, CDC20, CDC23, CDC42EP4, CDC45, CDC73, CDCA5, CDK4, CDK5R1, CDKN1C, CDKN2B, CDKN2C, CDKN2D, CDT1, CDX1, CEACAM1, CEACAM20, CEACAM5, CEBPA, CEBPB, CEBPD, CEMIP, CEP131, CEP152, CEP43, CERS1, CFAP43, CGAS, CHCHD1, CHD2, CHEK1, CHM, CHMP1A, CHMP2B, CHRM5, CHRNA7, CHRNB2, CHRNE, CHSY3, CHUK, CIB1, CKB, CLASP2, CLCF1, CLCN6, CLEC4A, CLEC4E, CLEC4G, CLIC2, CLN3, CLNK, CLSTN1, CLU, CMKLR1, CMTM3, CMTR2, CNGB1, CNIH2, CNOT10, CNOT6L, CNPY3, CNPY4, CNR1, CNTF, CNTFR, CNTRL, COL11A1, COL13A1, COL1A1, COL4A1, COL7A1, COMMD3, COMP, COPS5, COQ9, COX6A1, CPAP, CPLX2, CPLX3, CPS1, CPSF4, CPT2, CR2, CRABP2, CRBN, CREB1, CREB3, CREBBP, CRHR1, CRIP1, CRIPT, CRISP1, CRK, CRKL, CRTC1, CRTC2, CRY1, CSNK1D, CSNK1E, CSNK2A1, CSNK2B, CST11, CST4, CSTL1, CTBP1, CTCF, CTH, CTNNBIP1, CTRB2, CTSG, CTSH, CTSL, CTSV, CTSZ, CX3CR1, CXADR, CXCL10, CXCL14, CXCL8, CYBA, CYBB, CYLD, CYP11B1, CYP1A1, CYP27B1, CYP27C1, CYP2C18, CYP2C9, CYP2D6, CYP3A5, CYP46A1, CYP7A1, DAB1, DAB2IP, DACT1, DAG1, DAGLA, DAGLB, DAPK1, DAZ3, DCBLD2, DCTD, DCTN1, DDB2, DDIT4, DDR2, DDRGK1, DDT, DDX21, DDX3X, DEFA1B, DEFA3, DEFB103A, DEGS2, DGAT2, DHCR7, DHFR, DHRS7C, DIAPH1, DIO3, DKK1, DLC1, DLG4, DLL3, DLL4, DLST, DLX5, DMGDH, DMRT2, DMRT3, DMRTA2, DMTN, DNA2, DNAH5, DNAJC18, DNM2, DNPH1, DOCK8, DPP6, DRD1, DRD2, DRD3, DSC2, DSCAM, DSE, DSP, DSPP, DTX1, DUOXA2, DUSP1, DUSP10, DUSP12, DUSP19, DUSP4, DUSP5, DVL1, DVL2, DVL3, DYNLL1, E2F1, ECT2, EDDM3A, EDN1, EDN3, EDNRB, EFNA1, EFNA5, EFNB1, EFNB2, EGF, EGFR, EGLN1, EGLN2, EHD2, EID1, EID2B, EID3, EIF2S1, EIF4E, EIF4G2, EIF6, ELOVL7, ELP3, ELP5, EMC10, EMILIN1, EMP2, ENDOG, ENG, ENO1, ENPP1, ENSA, ENTR1, EP300, EPB41L5, EPCAM, EPHA2, EPHA7, EPO, ERBB3, ERCC2, ERCC4, EREG, ERP44, ESCO2, ESM1, ESR1, ESRRB, ETS1, EVI2B, EVX1, EXOSC1, EXOSC7, EXPH5, EYA1, EYA4, EZH2, F13B, F2, F2RL1, FABP3, FADD, FAF1, FAM107A, FASN, FBP1, FBXO4, FBXW11, FCER1G, FCGR2B, FCMR, FERMT1, FFAR2, FGB, FGD2, FGF1, FGF10, FGF13, FGF8, FGF9, FGFR1, FHIP1B, FHL1, FHL2, FIS1, FKBP1A, FKBP4, FKBP6, FLCN, FLNA, FLVCR2, FMNL2, FN1, FOLR1, FOLR2, FOS, FOXA1, FOXA2, FOXF2, FOXI1, FOXM1, FOXO3, FPR2, FRG1, FRS3, FSHB, FTSJ1, FUCA2, FXN, FXYD1, FXYD3, FZD1, G6PD, GAA, GAB1, GABRA5, GABRB1, GABRB2, GAK, GAL3ST4, GALNT5, GAP43, GAPDHS, GAREM1, GART, GAS6, GATA2, GATA3, GATA4, GATA6, GBP5, GCG, GCGR, GCH1, GCLC, GCLM, GCNT3, GDF3, GDF7, GDI1, GDPD2, GFI1, GGT1, GGT7, GH1, GHRH, GHSR, GIGYF2, GJA1, GLI1, GLI2, GLIPR1L1, GLRA1, GLUD1, GLUL, GMFB, GMFG, GNAS, GNB3, GNG5, GNGT1, GOLGA2, GOLGA4, GP1BA, GPAA1, GPATCH3, GPC1, GPC3, GPC4, GPC5, GPD1L, GPER1, GPHRB, GPLD1, GPM6A, GPM6B, GPR17, GPR27, GPR37L1, GPR68, GPR83, GPRASP1, GPRC5B, GPX4, GRB2, GREM1, GRIN1, GRIN2B, GRIN3A, GRIP1, GRIPAP1, GRM2, GRM7, GRP, GRSF1, GSDMD, GSDME, GSTA3, GSTP1, GTF2E2, GTF3C5, GTPBP1, GZF1, GZMB, H1-1, H1-7, H2BC1, H2BW2, H3-3B, H3C1, H3C15, H4C14, H4C5, HAAO, HACD1, HADH, HAMP, HAND1, HAND2, HAP1, HAS2, HAUS1, HAVCR1, HAX1, HBB, HBG2, HBM, HBZ, HCLS1, HCST, HDAC10, HDAC4, HDAC7, HDAC8, HELQ, HEMK1, HES4, HES5, HEXIM1, HEY2, HIF1A, HIGD1A, HIPK1, HIPK2, HLA-DMB, HLA-DPA1, HLA-DPB1, HLX, HM13, HMBOX1, HMGA2, HMGB1, HMGB2, HMGB4, HMGCR, HMGN2, HMOX1, HNF1B, HNRNPA0, HNRNPA1, HNRNPA2B1, HNRNPU, HOMER2, HOOK2, HOXA11, HOXB13, HOXB7, HOXB8, HOXD10, HOXD9, HP, HPN, HPSE, HPX, HRC, HSD17B1, HSD17B10, HSD17B4, HSD17B8, HSF1, HSP90AB1, HSPA1B, HSPA2, HSPB1, HSPB6, HSPD1, HTR1B, HTR2A, HTRA2, HTT, HYAL1, ID1, ID2, IFI16, IFNA6, IFNA8, IFNE, IFNG, IFT140, IFT172, IFT20, IFT54, IGF1, IGF2, IGF2BP3, IGFBP1, IGFBP2, IGFBP3, IL10, IL12A, IL13, IL16, IL17RA, IL18, IL1A, IL1B, IL1RAPL1, IL2, IL23A, IL23R, IL36A, IL36RN, IL37, IL4, IL4R, IL5, IL6ST, IL7, IL7R, ILK, IMPA1, IMPDH2, ING2, INHA, INHBA, INPP5F, INPP5K, INS, INSR, IRAK3, IRF1, IRF3, IRF8, IRGM, IRS1, IRS2, ISG15, ITCH, ITGA1, ITGA11, ITGA5, ITGA6, ITGAM, ITGB2, ITGB3, ITGB5, ITIH4, ITM2A, ITPR2, IVNS1ABP, IWS1, JAK2, JAK3, JAM3, JAML, JMY, JPH3, JUN, JUP, KANK1, KASH5, KAT2A, KAT2B, KAT5, KAT6A, KAT7, KCNB1, KCNC1, KCNE2, KCNH5, KCNJ10, KCNJ11, KCNJ4, KCNMB4, KCNQ1, KCNRG, KDM1A, KDM4C, KDM5B, KDM6B, KDR, KICS2, KIF11, KIF2C, KIF3B, KIF4A, KIF4B, KIF5B, KIR2DL4, KLK3, KLK5, KLRK1, KMO, KMT5A, KPNA2, KPNB1, KRT12, KRT6A, KRTAP19-1, L2HGDH, L3MBTL1, LACRT, LAMA5, LAMB1, LAMP1, LAMTOR5, LATS2, LBX1, LCLAT1, LCN2, LDLR, LEP, LGALS3, LGALS9, LGR4, LHCGR, LHX1, LHX2, LHX5, LIAS, LIF, LIG3, LILRA2, LILRA5, LILRB2, LILRB3, LIMA1, LIPE, LIX1, LMBRD1, LMOD3, LMX1A, LOXL2, LOXL3, LPA, LRP1, LRP2, LRPAP1, LRRC26, LRRK2, LRRN1, LRRTM1, LRRTM2, LRWD1, LTA, LTBP1, LTC4S, LTF, LYAR, LYN, LYST, MACF1, MAD2L1, MAGI2, MALRD1, MALSU1, MALT1, MAN2A1, MAP1A, MAP1B, MAP2, MAP2K1, MAP3K6, MAP3K7, MAPK1, MAPK13, MAPK14, MAPK15, MAPK3, MAPRE3, MAS1, MBL2, MBTPS2, MC1R, MCAT, MCCC2, MCL1, MCM6, MDH1B, MDK, MDM2, MECP2, MECR, MEF2A, MEF2C, MEF2D, MEN1, MEOX2, METTL15, METTL21A, METTL3, MGAT5, MGLL, MICALL2, MID1, MIEF2, MIEN1, MIMS2, MKLN1, MKS1, MLKL, MLXIPL, MLYCD, MMP12, MMP14, MMP17, MMP19, MMP8, MMS19, MND1, MPHOSPH8, MRNIP, MRPL37, MRPL50, MRPS18C, MRPS35, MSH2, MSH5, MSN, MSR1, MT-ATP6, MT-ND3, MT1G, MTCH1, MTFMT, MTHFR, MTMR7, MTNR1B, MTOR, MTSS2, MUC1, MVP, MYF6, MYH11, MYH2, MYL3, MYL9, MYOC, MZT1, NAA60, NACC2, NADK, NAF1, NALF1, NANOS3, NBAS, NBN, NCAPD3, NCBP1, NCF1, NCK1, NCKAP1, NCOA1, NCOA2, NCOR2, NDEL1, NDFIP1, NDST1, NDUFA3, NDUFB2, NDUFS4, NEDD4, NEK5, NET1, NETO1, NEUROG3, NF1, NF2, NFKBIL1, NFYB, NHERF1, NIPBL, NKAP, NKX2-5, NKX2-6, NKX3-1, NLGN1, NLGN3, NLRX1, NMB, NME4, NMUR2, NOD1, NOD2, NOG, NOL10, NOP53, NOS1, NOS1AP, NOS2, NOTCH1, NPC2, NPHP3, NPLOC4, NPNT, NPPA, NPY1R, NPY2R, NR1H4, NR4A1, NR4A2, NR4A3, NRG1, NRG3, NRP2, NRXN1, NRXN3, NTF3, NTRK3, NTSR1, NUDT10, NUDT16, NUMA1, NUP133, NUP205, NUP54, NUP62, NUP85, NUP93, NUP98, NVL, OGDH, OGFR, OGT, OLFM1, OMA1, OPN1MW2, OPRD1, OR10J5, OR10T2, OR56A5, OR5P2, ORM2, OS9, OSBPL8, OTOGL, OTOP1, OTP, OVOL2, P2RX4, P2RX5, P2RX7, P2RY12, P3H3, PAF1, PAK1, PAK3, PAK4, PAM, PANK2, PAQR3, PARD6G, PARK7, PARP16, PAWR, PAX2, PAX6, PAXIP1, PBX1, PCDH11X, PCDHA7, PCID2, PCLO, PCNA, PDCD10, PDCD5, PDGFB, PDGFD, PDGFRA, PDGFRB, PDK4, PDPK1, PDX1, PDZD7, PEBP1, PECR, PELI3, PEX2, PEX5, PF4V1, PFN1, PGAM5, PGK2, PGLYRP2, PHEX, PHGDH, PHKG1, PHLDB2, PHOX2B, PIAS3, PIBF1, PIDD1, PIGG, PIK3CG, PIK3R1, PIK3R2, PIK3R6, PIM1, PIM2, PIN1, PITX1, PITX3, PKD1, PKD2, PKP2, PLA2G4F, PLA2G6, PLA2R1, PLAU, PLCB1, PLCB2, PLCG1, PLCG2, PLEK, PLIN5, PLK2, PLOD3, PLRG1, PMAIP1, PMEL, PML, PNKD, PNP, POC1A, POLE, POLR1A, POLR2C, POLR2G, POLR2H, POLR3B, POMC, POR, POSTN, POU3F2, POU4F1, PPARGC1A, PPIE, PPM1E, PPM1F, PPOX, PPP1CB, PPP1R3D, PPP2R1A, PPP3CA, PRDM1, PRDM6, PRDX5, PRELID1, PRELID3B, PRKAA1, PRKAA2, PRKAG3, PRKAR2A, PRKCB, PRKCD, PRKCE, PRKCG, PRKCI, PRKCQ, PRKCZ, PRKN, PRODH, PRPF3, PRPF8, PSEN1, PSMA8, PSMB10, PSMB11, PSMB4, PSMB8, PSMC3, PSMC4, PSMC5, PSMC6, PSMD11, PSMD4, PSMD8, PSTK, PTCD2, PTEN, PTGDS, PTGER4, PTGES, PTGES3, PTH, PTK2B, PTK6, PTPN1, PTPN11, PTPN22, PTPN23, PTPN3, PTPN4, PTPN6, PTPRC, PUDP, PUM1, PVR, PWP1, PXK, RAB11A, RAB31, RAB3D, RAB5A, RAB6C, RAB8A, RAB8B, RACGAP1, RACK1, RAD1, RAD52, RAD9A, RADIL, RAET1G, RAI2, RAMP2, RANBP2, RANGRF, RAPGEF3, RAPGEF4, RARA, RASA1, RASGEF1A, RASGRF1, RAX, RB1, RBFOX2, RBM14, RBM15B, RBM3, RBM46, RBM4B, RBPJ, RC3H2, RCAN1, RCC1, RDH8, REG3G, RELN, RET, RFC3, RFTN1, RFX4, RGMB, RGR, RGS2, RHOA, RHOT2, RICTOR, RIGI, RIMS1, RIMS4, RINT1, RIPK2, RNASEH2A, RNASEL, RNF139, RNF152, RNF168, RNF175, RNF19A, RNF8, ROBO1, ROR2, RP1, RPA2, RPL18A, RPL24, RPL37A, RPL7A, RPL9, RPS15, RPS6KB1, RRAGC, RREB1, RRN3, RRP1B, RRS1, RTN2, RTN4, RUNX1, RUNX3, RXFP2, RXRA, RYR2, S100A12, S100A7, SAG, SAMHD1, SATB2, SCGB3A1, SCIN, SCN3B, SCRIB, SCX, SDC1, SDC4, SDCCAG8, SEC13, SEC23B, SELE, SELENOM, SELENOS, SEMA3A, SEMA4A, SEMA4B, SEMA4C, SEMA6B, SENP1, SERPINB13, SERPINE1, SERPINE2, SERPINF2, SERTAD3, SESN1, SETD2, SFPQ, SFRP2, SGCA, SGSH, SGTA, SH3BP4, SH3D19, SHH, SHLD1, SIAH3, SIGLEC11, SIK2, SIN3A, SIPA1L3, SIRPA, SIRT2, SIRT4, SIX3, SKI, SLA2, SLC11A1, SLC13A3, SLC13A4, SLC13A5, SLC25A10, SLC26A7, SLC27A2, SLC30A4, SLC30A8, SLC35A1, SLC38A3, SLC39A4, SLC44A1, SLC46A1, SLC50A1, SLC51B, SLC52A3, SLC5A3, SLC6A4, SLC7A11, SLC7A6, SLC8A1, SLC9A1, SLF2, SLIRP, SLIT2, SLN, SMAD2, SMAD3, SMAD4, SMAD7, SMARCA5, SMARCAL1, SMARCD2, SMC1A, SMC2, SMC3, SMO, SMPD1, SMPD3, SMPD4, SMURF1, SNAPC3, SNAPIN, SNCA, SNRPB, SNW1, SNX6, SOCS5, SOHLH2, SORD, SOSTDC1, SOX9, SPART, SPAST, SPINT2, SPIRE1, SPP1, SPPL3, SPRED1, SPTBN1, SPTBN5, SPX, SRC, SRCIN1, SRF, SRI, SRP72, SRPRA, SRPX, SRSF1, SSTR5, ST3GAL5, ST8SIA3, STAC2, STAR, STK25, STK26, STMN3, STOX1, STRAP, STRC, STX1A, STX1B, STXBP2, STXBP4, STXBP6, SULT1E1, SUMF2, SUMO1, SUN5, SUPT4H1, SUPT6H, SYBU, SYNCRIP, SYNJ1, SYNPO2, SYT11, SYT2, SYT4, SYT7, TACC3, TAF1, TAS2R5, TBC1D3C, TBR1, TBX1, TBX2, TBX3, TCAF2, TCF23, TDRKH, TEK, TEKT3, TENT4B, TERF1, TERF2, TEX11, TFAP2A, TFAP2B, TFDP1, TFR2, TGFB1, TGFB2, TGFBR3, TGM4, TH, THBS1, THEM5, THOC1, THOC2, TICAM1, TIMM21, TIMMDC1, TK1, TLE5, TLR4, TLR8, TLR9, TMC6, TMC8, TMED9, TMEM178A, TMEM33, TMIGD2, TMOD2, TMOD3, TMTC3, TMX3, TNF, TNFAIP3, TNFSF13B, TNNC1, TNNT2, TOM1L2, TOMM20, TP53, TP73, TPCN2, TPR, TPRN, TRADD, TRAF6, TRDN, TREM2, TRH, TRIAP1, TRIB3, TRIM15, TRIM4, TRIM40, TRIM6, TRIM72, TRIOBP, TRIP13, TRPC1, TRPC4AP, TRPV1, TRPV4, TSC1, TSHZ3, TSPO, TSR3, TTC8, TTN, TUBGCP2, TUSC2, TWF2, TWIST1, TWSG1, TXNIP, TXNL4A, TXNRD3, UBASH3B, UBB, UBE2B, UBE2G2, UBE4B, UBQLN1, UBQLN2, UBQLN4, UCN, UCN3, UMODL1, UNC13A, UNC13B, USF1, USP2, USP39, USP4, USP44, VAMP2, VAMP7, VANGL2, VAPB, VAV2, VAX1, VCAM1, VCAN, VCP, VEGFA, VPS13C, VPS16, VPS18, VPS25, VPS35, VPS4A, VSIG4, WASL, WBP2NL, WDR45B, WDR62, WDR81, WHAMM, WHRN, WIPF2, WNK2, WNT1, WNT11, WNT2B, WNT3A, WNT4, WNT5A, WNT7A, WT1, WWC1, WWP1, WWTR1, XCL1, XCL2, XIRP2, XKR7, XPR1, XRCC2, YARS2, YKT6, YME1L1, YTHDC1, YWHAB, YWHAG, YWHAH, ZBTB1, ZBTB20, ZBTB7B, ZC3H12A, ZCCHC12, ZDHHC15, ZDHHC19, ZFP36L1, ZFPM2, ZFYVE27, ZMYND8, ZNF268, ZNF365, ZNF385A, ZNF451, ZNF830, ZNRF1
Column: bt-30-1-98-supple2.xlsx-GO_BP-Unnamed_52

Paper: PMC8724844 (part 29 of 138)
